Source: Rummagene, which extracts columns of genes from supplementary tables. Genes are given as human symbols even where the study used another organism, and not in the table's order.

Genes (294): IL17RE NDUFA3 ACSF3 ITGB3BP IKBKG RNF207 XAF1 PRKCA CFAP44 ARRDC4 KCNA6 GNRH1 MED7 CD40LG ANKLE1 SOX15 OGFOD3 RFPL2 ZNF16 NCF2 ADARB2 GREM2 AEBP1 BLOC1S5 ANKRD36B ZNF587 NUTM2E SNX5 MATN2 ANAPC13 PPP1R2C LDOC1 PPP2CA SF3A3 ZFP28 FAAH CCDC92 ZBTB45 GNB1 FLCN TPPP RBAK IL3RA SCO1 LMBRD2 FAM107B FHL3 TMED5 CPAMD8 EFL1 DIPK1B MDGA1 GRIN3A PCMTD2 COL5A1 ADAM12 ASB16 XPC BLOC1S3 RABL2B CRIM1 CCNE2 ADAM23 EVC2 NBPF9 MYLK FADS3 ME1 C14orf132 BIK FBXO10 HRH2 PLPPR2 PDE4DIP AGAP1 MTRR CEP164 SAMD12 KCNT1 RNF25 TUBD1 EDF1 TRIM2 NPIPB11 HPGD FSD1 KLRC3 POLR2J POU5F1B CRNKL1 SKAP1 ZNF577 SNAP47 ANO9 GDPD3 CACNA1H ANKRD16 IRS2 COL6A1 APOO XKR6 KIT TNFRSF25 PLEKHG5 COL27A1 CCR6 CERK EPS8L2 LTK ZNF793 CENPT LINGO3 ASCL2 GADD45G HARBI1 CEP170B TRIM16 CEBPZ RORC MANEAL HPCAL4 RABL2A IRF7 RPL22 ATP5PF IRF5 KRT73 GPR35 GLT8D1 CEACAM1 PAPLN NR1H2 ARHGEF11 ZNF585B CDC42BPB CAPN12 BCAP31 EVC BRF2 STAT5B NBPF10 RSRP1 RAB6B P2RY14 ZNF677 DNAH2 ZNF714 NBPF20 TFB2M KCNN4 CEMIP ROR2 C1QTNF3 LOC122455342 TLE1 NPIPB15 WNT10B NTN4 TRIM69 CTSK KCTD15 FURIN UQCRHL KLF13 IL17RB PTGDR2 COL7A1 TAF5L CCR10 SEMA5A C2CD3 SLC22A23 CTSH SNED1 CDK5RAP1 TEPSIN PRKAR1B NINL SHMT1 LRRC57 PLPPR3 DNA2 VAMP3 PLAC9 FSAF1 ZMYND10 LRRK1 AFDN CIRSR CHMP1A IFNGR2 BLK DCUN1D3 SCRN1 PCSK6 SCNN1D CEP72 SLC67A1 RAB15 NEFL NACC2 TNFRSF18 FASN NAP1L4 LGALS9 ZNF418 CINP PLPP2 KCTD17 CPNE7 SCD5 SCX NBPF3 NDUFC1 ZNF540 ACRBP WDR18 ZC4H2 MYO16 DNAH17 MED27 FRY EPB41L3 ABCC1 EIF2AK3 DHX32 TMEM273 WDR86 ZDHHC11 AFF3 GDAP1 SP140 JAG2 PVR SULF2 LRP12 PALM2AKAP2 VLDLR TCAF2 ZNF470 CYFIP1 TSHZ2 CCR8 HMGB1 DLL1 VSTM4 BIN3 SHC2 SRC ZDHHC11B AKT1S1 NUP37 RCAN3 GNA15 MCEE MXRA8 TRIOBP STON1 SCART1 BRD9 ADIRF RASSF7 ABCC8 PDZD2 GSTM2 PLD1 TMIGD2 ASB3 MUC12 SYNJ2 BRD1 CCDC192 TYMS POLR1A TSPAN15 ALG10 FMNL2 MB21D2 MPP2 HK2 LSM5 HOOK2 ZBTB16 S100B ZDHHC3 FAM153A PSD3 FAM50A SPON1 PRKCH IKZF2 B3GAT1 NMT1 CYP2E1
Column: pnas.2415119121.sd02.xlsx-dataset_S2_depoised_genes-Gene_name

Paper: PMC11648872
